Paper: PMC3160237
Source: Rummagene, which extracts columns of genes from supplementary tables. Genes are given as human symbols even where the study used another organism, and not in the table's order.

Column: v1.xml-Table_1-Gene
Genes (14): GPD1L RYR2 CACNA1C KCNE1 SCN1B SCN5A CASQ2 SCN4B FKBP1B SCN4A KCNE2 KCNJ2 CAV3 KCNQ1

Column: v1.xml-Table_3-GENE
Genes (9): CACNA1C NOS1AP ANK2 KCNQ1 KCNE1 CASQ2 RYR2 NOS3 GPD1L
